Paper: PMC8606665
Gene lists read by software from the paper's tables and supplementary files (Rummagene). Names were converted to human gene symbols, whatever the organism studied; row order is not kept.

Column: Table_1.xlsx-Sequencing_genes-A
Caption: consisting of 618 genes to investigate potential actionable somatic and pathogenic germline variants ( **Supplemental Table 1**)  Genetic analysis of 618 genes related to the potential actionable somatic and pathogenic germline variants  Click here for additional data file
Genes (31): ALOX12B, AR, ARID5B, AXIN2, APC, ATR, ACVR1B, AXIN1, ASXL1, AKT1, AURKA, AXL, ATRX, ANKRD11, ARID2, ARID1A, AKT2, ARAF, ACVR1, ABL1, ARFRP1, AMER1, AIP, ALK, ASXL2, ARID1B, ABL2, AKT3, AGO2, AURKB, ATM

Column: Table_1.xlsx-Sequencing_genes-B
Genes (32): BCOR, BRIP1, BRCA1, BUB1B, BCORL1, BARD1, BCL11A, BCL10, BCL2L2, BCL2L11, BUB1, BAP1, BCL2, BAX, BUB3, BIRC3, BRD4, BIRC5, B2M, BLK, BRD3, BRCA2, BRAF, BTK, BBC3, BMPR1A, BLM, BCL2L1, BCL6, BTG1, BABAM1, BLCAP

Column: Table_1.xlsx-Sequencing_genes-C
Genes (56): CDC42, CHD2, CDKN1B, CRKL, CBL, EMSY, CD276, CCND3, CDK12, CALR, CTNNB1, CDH1, CUL3, CIC, CHEK1, CSF1R, CDK9, CEBPA, CCND1, CD274, CDC73, CARD11, CDC25C, CENPA, CDK8, CDK1, CSDE1, CYLD, CDK7, CBFB, CYSLTR2, CDKN2C, CTLA4, CHD4, CARM1, CXCR4, CCND2, CD79A, CDK6, CDK4, CRLF2, CDK5, CSF3R, CDKN1A, CDK2, CASP8, CDKN1C, CHD3, CCNE1, CTNNA1, CHEK2, CDKN2B, CDKN2A, CREBBP, CTCF, CD79B

Column: Table_1.xlsx-Sequencing_genes-D
Genes (15): DROSHA, DUSP4, DOT1L, DNAJB1, DNMT3A, DCUN1D1, DNMT1, DIS3, DNMT3B, DDR2, DIS3L2, DDB2, DAXX, DIRAS3, DICER1

Column: Table_1.xlsx-Sequencing_genes-E
Genes (36): ERG, ERCC3, EXT2, ERCC5, ELF3, E2F1, EIF1AX, ERBB3, EPHB1, ERCC4, EGFR, EPHA3, EGFL7, ETV1, EPAS1, ERBB2, EWSR1, ERRFI1, ERCC1, ERBB4, EPHA5, EIF4A2, EIF4E, ETV6, EGF, EP300, EZH1, EZH2, ESR1, ERCC2, E2F3, EPCAM, EED, EXT1, ERF, EPHA7

Column: Table_1.xlsx-Sequencing_genes-F
Genes (42): FANCD2, FAS, FANCB, FAT1, FUBP1, FYN, FGF6, FANCC, FANCF, FGF23, FANCM, CCNQ, FGF14, FANCI, FGF4, FANCL, FRS2, FGF10, FH, FBXW7, FOXA1, FANCA, FLT4, FGFR4, FLT3, FANCE, FGFR2, FOXA2, FGFR3, FOXL2, TENT5C, FOLR3, FOXO1, ABRAXAS1, FANCG, FGF3, FOXP1, FLT1, FAT4, FLCN, FGF19, FGFR1

Column: Table_1.xlsx-Sequencing_genes-G
Genes (23): GSK3B, GNAQ, GNA11, GRM3, GID4, GATA3, GATA1, GLI2, GSTA1, GRB2, GPS2, GLI1, GNA13, GPC3, GNAS, GOPC, ADGRA2, GATA4, GREM1, GRIN2A, GATA2, GABRA6, GATA6

Column: Table_1.xlsx-Sequencing_genes-H
Genes (32): HDAC2, H3C1, H2BC5, HDAC8, H3C3, HDAC1, HRAS, H3C4, HLA-A, H1-2, HDAC6, H3C11, H3C14, H3C8, H3-4, H3C13, HDAC3, HLA-B, HOXB13, HSD3B1, H3-3A, H3C6, H3C10, HSP90AA1, H3-5, HDAC4, H3C7, HGF, H3C12, H3C2, H3-3B, HNF1A

Column: Table_1.xlsx-Sequencing_genes-I
Genes (24): INPP4A, INPP4B, IFNGR1, IRS2, INPPL1, IGF2, IDH2, IL10, IKBKE, IL7R, IGF1, IRF4, IRF2, CXCL8, INHA, ID3, IGF1R, INHBA, IGF2R, IRS1, IDH1, ICOSLG, INSR, IKZF1

Column: Table_1.xlsx-Sequencing_genes-K
Genes (16): KIT, KMT2C, KEL, KMT2B, KDM5A, KDM5C, KNSTRN, KEAP1, KLF4, KAT6A, KMT2D, KDM6A, KLHL6, KMT2A, KRAS, KDR

Column: Table_1.xlsx-Sequencing_genes-L
Genes (7): LRRK2, LYN, LMO1, LATS1, LZTR1, LATS2, LRP1B

Column: Table_1.xlsx-Sequencing_genes-M
Genes (41): MYCL, MSH3, MED12, MPL, MCL1, MST1R, MAGI2, MET, MAP3K13, MYCN, MST1, MTOR, MDM2, MSI1, MGA, MAX, MUTYH, MYD88, MAPK1, MSH2, MAP2K1, MITF, MDC1, MAP4K1, MAP2K2, MEF2B, MAP2K4, MAP3K14, MAP3K1, MEN1, MYOD1, MSH6, MSI2, MAPK3, MYC, MRE11, MLH1, MAPKAP1, MYO1B, MALT1, MDM4

Column: Table_1.xlsx-Sequencing_genes-N
Genes (26): NTRK1, NF2, NAT2, NUP93, NBN, NOTCH1, NAT1, NCOA3, NEGR1, NRAS, NTHL1, NSD1, NRG1, NF1, NKX2-1, NCOR1, NTRK3, NUF2, NOTCH2, NFKBIA, NPM1, NFE2L2, NOTCH4, NTRK2, NKX3-1, NOTCH3

Column: Table_1.xlsx-Sequencing_genes-P
Genes (63): PRKN, PAK1, PRKD1, PGR, PDGFRB, PIK3CD, PDCD1LG2, PTPRS, PRKDC, PAX5, PPP2R1A, PPARG, POLE, PTP4A1, PDGFRA, PLK2, PMS1, PIK3CA, PPP6C, PTK2, PEG3, PAK3, PLCG2, PDCD1, PIK3C2G, PTEN, PAK5, PTPRD, PIK3R2, PNRC1, PARP3, PPP4R2, PRDM1, PIK3C3, PRSS8, POLD1, PIK3R1, PTPRT, PHOX2B, PLK1, PARP1, PBRM1, PDK1, PIK3C2B, PPM1D, PIK3CG, PRKCE, PRKCG, PRKCI, PIK3CB, PALB2, PMAIP1, PTCH1, PRKAR1A, PDPK1, PRRT2, PARP2, PREX2, PRDM14, PIK3R3, PTPN11, PMS2, PIM1

Column: Table_1.xlsx-Sequencing_genes-R
Genes (48): RAB35, RRAS, RAD21, RHEB, RASSF1, COP1, RNF43, RHOA, RTEL1, RRAGC, RUNX1T1, RAD50, RAD51, RASSF8, RAC1, RUNX1, RRAS2, ROS1, RBM10, RPTOR, RAD51B, RAF1, RYBP, REL, RAD54L, RAC2, RXRA, RPS6KB2, RASA1, RANBP2, RET, RPS6KA4, RAD52, RARB, RPS6KA1, RUNX2, RECQL, RB1, RARA, RICTOR, RAD51D, RAD51C, RHBDF2, RECQL4, RPS6KB1, ROCK1, RRM1, RIT1

Column: Table_1.xlsx-Sequencing_genes-S
Genes (56): SRC, SLC19A1, SMO, SESN2, SDHAF2, SMYD3, SF3B1, SH2D1A, SPOP, KMT5A, SHOC2, SPTA1, SOX2, STK40, SMARCD1, STK11, STAT3, SMARCB1, STAT5B, SUFU, SH2B3, SOS1, SDHD, SPEN, SPRED1, SOX9, SHH, STAT4, SOX10, SMAD2, SUZ12, STAG2, SESN1, SLIT2, SETD2, SESN3, SPINK1, SYK, SHQ1, SDHA, SOCS1, SOX17, WHR1, SMAD4, SMARCA1, SMAD3, SDHC, SMARCA4, SNCAIP, SNAI1, STAT5A, SLC16A7, SDHB, SLX4, SRSF2, SNAI2

Column: Table_1.xlsx-Sequencing_genes-T
Genes (33): TCF7L2, TERT, TNFRSF14, TP63, TOP1, TCF3, ELOC, TAP1, TSHR, TGFBR1, TBX3, TP53, TRAF7, TMEM127, TNF, TGFBR2, TUBB, TET1, TYMS, TAF1, TOP2A, TRAF2, TAP2, TMPRSS2, TWIST1, TNFSF11, TSC2, TEK, TPX2, TET2, TNFAIP3, TP53BP1, TSC1

Column: Table_1.xlsx-Sequencing_genes-W
Genes (9): NSD2, WNT6, CCN6, WNT5A, WWTR1, WT1, WNT1, WRN, NSD3

Column: Table_1.xlsx-Sequencing_genes-X
Genes (5): XPA, XPC, XRCC2, XPO1, XIAP
